Paper: PMC8278481
Gene lists read by software from the paper's tables and supplementary files (Rummagene). Names were converted to human gene symbols, whatever the organism studied; row order is not kept.

Column: DataSheet_1.docx-1-Cytokines_chemokines
Caption: 23 years; 60% female participants from Cape Town, South Africa ( Table 1 and **Table S1**)  Click here for additional data file
Genes (16): IL10 IL15 CX3CL1 CXCL10 CCL7 IL17A CCL3 CXCL8 IL6 CCL20 IL7 CCL5 CCL4 IL13 CCL2 EGF

Column: DataSheet_1.docx-2-Cytokines_chemokines
Caption: 23 years; 60% female participants from Cape Town, South Africa ( Table 1 and **Table S1**)  Click here for additional data file
Genes (15): IL7 CCL5 EGF CXCL8 IL17A CCL11 CCL3 IL13 CXCL10 CX3CL1 CCL2 CCL20 CCL4 CCL7 IL10
